Paper: PMC10847751
Source: Rummagene, which extracts columns of genes from supplementary tables. Genes are given as human symbols even where the study used another organism, and not in the table's order.

Column: mmc1.docx-1-Primer
Genes (9): BGLAP, BMPR1A, BMPR1B, BMPR2, GAPDH, KITLG, PGF, SPP1, VEGFA
